Paper: PMC12670530
Gene lists read by software from the paper's tables and supplementary files (Rummagene). Names were converted to human gene symbols, whatever the organism studied; row order is not kept.

Column: main.nxml--Gene
Genes (24): ALCAM, ANPEP, BMP2, CASP3, ENG, ERBB2, FGF2, FUT4, GAPDH, INS, ITGA6, ITGAV, KDR, LIF, MCAM, NGFR, NT5E, POU5F1, PROM1, SOX2, TERT, THY1, VCAM1, WNT3A
